Paper: PMC8347845
Gene lists read by software from the paper's tables and supplementary files (Rummagene). Names were converted to human gene symbols, whatever the organism studied; row order is not kept.

Column: molecules-26-04547.nxml--Gene
Caption: were visualized with an ultraviolet light transilluminator. The primer sequences used are shown in **Table 1**  Specific primer sequencesMMP-1MMP-3MMP-13COL2A1IL-1βIL-6gIL-8INOSGAPDH
Genes (5): IL6 MMP13 COL2A1 MMP3 GAPDH
